Gene lists read by software from the paper's tables and supplementary files (Rummagene). Names were converted to human gene symbols, whatever the organism studied; row order is not kept.

Genes (19): DLG2, NKAIN3, CREB5, CSMD1, PRKN, DCC, DPYD, ROBO1, LRP1B, NPAS3, PTPRT, SOX5, EYS, CDH12, ZNF804B, KCNIP4, LRRTM4, LINGO2, DAB1
Column: supp_gr.231837.117_Supplemental_Table_S9.xlsx-Sheet1-Supplemental_Table_S4_Annotation_of_insertions_in_recurrently_affected_genes
Caption: Supplemental Material

Genes (81): DPYD, MYT1L, HTR4, TPK1, FREM2, LOXHD1, CNBD1, SEMA5A, LIFR, DDI1, CNTN6, CREB5, ARHGAP24, USH2A, KCNB2, DYNC2H1, NPAS3, NXPH2, CDH12, KIF6, DCHS2, DCC, SCHIP1, PLPPR4, SLC35F3, CACNA2D1, DAB1, UNC79, LINGO2, PALM2AKAP2, SOX5, PTPRC, FMN2, TCF4, ADGRB3, QKI, ZNF804B, ARHGAP15, EYS, TAFA1, PDGFD, ZMAT4, PTPRT, DRC11, RYR2, HMGCLL1, KCND2, MAPT, PTPRO, NTM, MAP2, CACNA2D3, PRKN, CSMD1, ROBO1, KRTAP4-5, PLS3, LCE1F, KCNIP4, DLG2, DOK5, LRP1B, AKT3, AGMO, FAT3, NKAIN3, L3HYPDH, ANK2, KLHL1, F13A1, CPQ, TTC29, ACSS3, MARCHF1, MCF2, RGS22, HTR1E, LRRTM4, LMBRD1, FLI1, GPR158
Column: supp_gr.231837.117_Supplemental_Table_S3.xlsx-Sheet1-Supplemental_Table_S3_Genes_with_frequent_somatic_L1_insertions
Caption: Supplemental Material

Genes (255): NLRC4, ATP8B4, ITGB2, MAPK10, TRPM2, CD3E, C1QA, CASP1, NCKAP1L, CD14, XAF1, KLRF1, LTB, HCST, CRP, AIM2, SIGLEC1, IL2RB, PTAFR, ASB2, C1S, TLR8, SKP1, BST2, CD8A, ICAM1, KLRB1, LILRB1, VAV1, MS4A2, WAS, IRF4, MNDA, HLA-E, UBE2L6, GBP1, RASGRP1, TYROBP, HLA-DOA, LILRB2, H3C2, CD1C, GMFG, LAT, ITGAX, PIK3R1, SIGLEC12, HLA-DQA1, PRKCQ, ITK, SAMHD1, CD3D, CTSB, ZBP1, CLEC2B, TRAT1, HLA-DMB, CD59, TEK, BCL2, CD86, FBXL5, CFD, TREM2, C1R, LY86, CD33, IFITM1, CD19, FCGR2B, CD53, OAS2, NLRC3, CD300LB, HLA-G, LILRA1, CD79A, FBXO2, CD96, TRIM5, GNLY, KLRD1, FCER1G, CD226, LTF, CNTF, CD300C, ITGA4, FCER1A, TBC1D10C, MAPK14, AP1M1, FCGR3A, CD200R1, C1QB, UBE2V2, CFP, TNFRSF1B, CHI3L1, B2M, CD40, IL12RB1, PTPRC, NCF1, GRAP2, CD207, GZMM, TNFSF13B, STK10, CLEC12A, TLR7, PDE1A, VCAM1, LAIR2, CSF1R, HLA-DQB2, HLA-DQA2, CYBB, EBI3, NLRP3, IL17C, TRIM22, STING1, IL16, C3, PTPN22, HCK, LAIR1, LILRA5, CD36, SLAMF7, LY96, KLC3, CD300LG, SIGLEC8, IRF1, IL18RAP, TNFRSF13B, GBP5, IFIT3, PJA2, SIGLEC5, ICAM3, MEF2C, DEFA4, PSTPIP1, CD44, RNASE6, UBA7, CD300A, GBP2, CD68, PLEKHO2, TNFRSF17, ASB16, CD22, GBP4, FCGR1A, IFI30, IL18R1, FYB1, CD1D, STAT1, HAVCR2, CD247, ITGB7, P2RX7, DOCK2, CD27, CLEC4A, TLR10, PSMB10, PSMB9, CFH, NCR3, PML, CD4, CD300LF, C3AR1, CIITA, TRIM69, RASAL3, LILRB4, MAPK13, ARHGAP9, IL12B, GH2, HLA-DRA, RASGRP2, CSF2RA, ADA2, HLA-DQB1, CCR2, CD209, HLA-DPA1, CLEC2D, WIPF1, IRF8, IL34, IL36R, FCGR2A, C1QC, EVL, CD3G, KLRK1, IRAG2, NCF2, PTPN6, BLK, SLAMF6, SELL, CRTAM, SIGLEC11, IL18BP, LAT2, FGR, GLIPR1, PLD4, SMURF2, ITPR1, HLA-DPB1, FGL2, PDCD1LG2, SIGLEC9, LTA, TNFSF14, KLRG1, ELMO1, SRMS, ITGAL, IFI16, PRKCB, SIGLEC7, BTK, CD79B, CYLD, CTSS, TNFRSF4, STAT2, SH2D1A, TNFSF18, PLCG2, LCP2, HVCN1, STAT6, RNF130, ZAP70, CYFIP2, PIK3CD, FCN1, TRIB3, CD40LG, SIGLEC10, NCF4, TLR1
Column: supp_gr.231837.117_Supplemental_Table_S8.xlsx-Sheet3-Unnamed_1
Caption: Supplemental Material

Genes (254): TLR1, IRAG2, HVCN1, CD300LG, ITGB7, SMURF2, XAF1, KLRG1, P2RX7, VAV1, SRMS, GNLY, HAVCR2, BCL2, CD14, PLEKHO2, LAT2, FCGR1A, ZAP70, CD44, CYLD, HLA-DPA1, TBC1D10C, C3, B2M, MNDA, TRIM5, HLA-DPB1, SIGLEC7, NCF2, CD79A, CFD, AP1M1, PTAFR, IL18R1, DOCK2, CD4, CLEC4A, BTK, CD40, IFIT3, SIGLEC10, CCR2, CD68, PTPRC, LAIR1, RASGRP1, KLC3, IFI30, TRPM2, ARHGAP9, RNASE6, CNTF, PSMB10, CD8A, LTA, FYB1, IL18RAP, C1QC, CD247, MS4A2, HLA-DMB, GBP4, FCN1, PTPN22, NCF4, GLIPR1, CASP1, TLR10, PDE1A, SIGLEC11, TNFRSF4, C1QB, CLEC12A, ITK, IRF4, SIGLEC9, TNFSF18, IL2RB, SIGLEC12, HCK, GBP5, CSF1R, IL12B, CD33, CD53, CYFIP2, CFH, LY96, NCF1, LILRB4, FCGR3A, FCER1A, CD226, PSTPIP1, CD207, IL34, SIGLEC1, BST2, CD3D, LAT, CD36, H3C2, CD3E, ASB2, CTSB, PSMB9, NCR3, SIGLEC5, CD96, STAT1, CFP, ICAM1, SIGLEC8, RASGRP2, MAPK10, CD1D, CD300C, TYROBP, CLEC2B, CD86, GBP2, C1QA, FCGR2A, CLEC2D, SKP1, ITGA4, HLA-E, GMFG, TNFRSF1B, FCGR2B, PIK3R1, GZMM, CD27, PLD4, HLA-DQB2, STK10, FCER1G, CD3G, TLR8, LILRA5, ADA2, ITGAL, OAS2, TRIB3, TREM2, EVL, FGR, HLA-DRA, KLRD1, STAT6, CIITA, SH2D1A, STING1, ITPR1, IL16, LILRA1, PIK3CD, CD209, PRKCB, TNFRSF17, GRAP2, TNFSF13B, ASB16, PLCG2, ZBP1, ITGAX, SAMHD1, TNFRSF13B, LCP2, NLRC4, C1S, LY86, CD300LB, NCKAP1L, CHI3L1, CD300LF, MAPK13, GH2, EBI3, WAS, KLRB1, SLAMF6, TRIM22, ATP8B4, FBXO2, IFITM1, ICAM3, HLA-DQA1, HCST, IFI16, TNFSF14, IL17C, C3AR1, CD1C, HLA-DOA, IL18BP, KLRK1, CD300A, LTB, UBE2L6, TRIM69, CD59, UBA7, TLR7, PDCD1LG2, CD79B, IL12RB1, IRF1, FGL2, HLA-G, CD19, ITGB2, RASAL3, C1R, FBXL5, MEF2C, CSF2RA, AIM2, HLA-DQA2, PML, CRTAM, KLRF1, CD200R1, CYBB, ELMO1, DEFA4, STAT2, CD22, TEK, WIPF1, RNF130, CRP, HLA-DQB1, CD40LG, MAPK14, BLK, SELL, PTPN6, SLAMF7, IRF8, LILRB2, GBP1, IL36R, NLRP3, LAIR2, NLRC3, LTF, TRAT1, CTSS, PRKCQ, VCAM1, UBE2V2, LILRB1
Column: supp_gr.231837.117_Supplemental_Table_S8.xlsx-Sheet1-PJA2
Caption: Supplemental Material

Genes (13): TP53, LRP1B, MUC16, PIK3CA, PCLO, SYNE1, CSMD1, APC, TTN, RYR3, CSMD3, DNAH5, FLG
Column: supp_gr.231837.117_Supplemental_Table_S5.xlsx-Sheet1-Supplemental_Table_S5_Mutated_genes_associated_with_L1_insertions
Caption: Supplemental Material

Paper: PMC6071633
